Gene lists read by software from the paper's tables and supplementary files (Rummagene). Names were converted to human gene symbols, whatever the organism studied; row order is not kept.

Genes (10): APC, ASCL2, CCDC85B, CCNA2, CCNB1, CCND1, CCNE1, LGR5, MYC, PTTG1
Column: fgene-11-570546.nxml--Target_gene
Caption: performed using the QuantStudio 5 real-time PCR system (Applied Biosystems) with the corresponding primers (**Table 2**)  Sequences of qRT-PCR primersβ actinAPCMYCCCDC85BPTTG1CCNA2CCNB1CCND1CCNE1LGR5ASCL2

Paper: PMC7579420
